Paper: PMC10520362
Gene lists read by software from the paper's tables and supplementary files (Rummagene). Names were converted to human gene symbols, whatever the organism studied; row order is not kept.

Column: main.nxml--Markers
Caption: adult small intestinal epithelium and stem cell niche is shown in Figure 2, and **Table 1**  Major Cell Types of the Intestinal Epithelium and the Intestinal Stem Cell NicheLGR5, OLFM4HES1ATOH1IAP, iFABP, LDH, SIGP2CHGALYZDCLK1MUC2FOXL1PDGFRa
Genes (8): ATOH1 CHGA DCLK1 FOXL1 GP2 HES1 LYZ MUC2
